Gene lists read by software from the paper's tables and supplementary files (Rummagene). Names were converted to human gene symbols, whatever the organism studied; row order is not kept.

Genes (2071): A1BG, AAMDC, ABCB10, ABCC4, ABCD3, ABCE1, ABHD14A, ABHD4, ABLIM2, ABTB1, ACADS, ACAP1, ACAP2, ACHE, ACKR3, ACTC1, ADAM22, ADAMTS12, ADAMTS15, ADAMTS6, ADAMTS9, ADAMTSL2, ADAP1, ADD3, ADGRA3, ADGRF1, ADGRF5, ADGRG1, ADIRF, ADM, ADM2, ADRA1B, ADRB2, ADSS1, AFDN, AGAP4, AGAP5, AGAP6, AGAP9, AGGF1, AGPAT5, AGTPBP1, AGTRAP, AHCTF1, AIP, AK1, AKAP11, AKAP19, AKAP5, AKAP7, AKAP9, AKR1A1, AKR1C1, AKR1C2, ALCAM, ALDH3B1, ALDOC, ALG10, ALKBH7, ALKBH8, ALMS1, ALOXE3, ALPP, AMD1, AMDHD2, AMER1, AMIGO2, AMMECR1, ANAPC1, ANAPC11, ANAPC4, ANG, ANGPT1, ANGPTL4, ANKRD18A, ANKRD18B, ANKRD26, ANKRD44, ANLN, ANO9, ANP32E, ANXA9, AOX1, AP4E1, AP5Z1, APBA3, APC, API5, APOBEC3G, APOC1, APOE, APPL1, AQP1, AQP3, AQR, ARB2A, ARFGEF1, ARFGEF2, ARHGAP11A, ARHGAP11B, ARHGAP12, ARHGAP18, ARHGAP19, ARHGAP29, ARHGAP30, ARID3C, ARL13B, ARL15, ARL2, ARL4D, ARL6, ARL8A, ARMCX4, ARMH1, ARRDC3, ARVCF, ASCC3, ASPM, ASS1, ATAD2, ATAD5, ATF3, ATF4, ATG2B, ATG4C, ATL2, ATM, ATP11C, ATP13A3, ATP5ME, ATP5MF-PTCD1, ATP6V0B, ATP6V1F, ATP8B1, ATR, ATRAID, ATRX, AVPI1, B3GALNT1, B3GALNT2, B3GALT4, B3GALT5, B3GNT8, B4GALT6, BAD, BAG3, BAIAP2, BAIAP2L2, BAIAP3, BAMBI, BARD1, BATF, BBC3, BBS10, BCAM, BCL2, BCLAF1, BDP1, BEST1, BEX2, BEX5, BHLHA15, BHLHE40, BIRC3, BIRC6, BLK, BLM, BLOC1S1, BLTP1, BLVRB, BMF, BMI1, BMP2, BMPER, BNIPL, BOLA2B, BORA, BPNT2, BPTF, BRCA1, BRCA2, BRCC3, BRD10, BRD8, BRI3, BRI3BP, BRIP1, BRMS1L, BRSK2, BRWD3, BSCL2, BTAF1, BTRC, BUB1, BUB1B, C11orf86, C11orf96, C12orf57, C16orf95, C17orf107, C17orf113, C18orf54, C19orf33, C1GALT1, C1QL1, C1QL4, C1QTNF3, C1QTNF5, C1orf122, C2, C20orf144, C2CD2, C2CD5, C3orf62, C4B, C4orf36, C6orf163, C7orf57, C8orf48, C8orf82, CA11, CACFD1, CACNA1G, CACNA2D1, CACNB3, CACNG6, CALHM3, CAMK2A, CAMK4, CAND1, CARD19, CARNMT1, CARNS1, CASD1, CASK, CASP3, CASP8AP2, CASTOR1, CATSPER1, CAVIN2, CBLC, CBX2, CBX5, CCAR1, CCDC112, CCDC134, CCDC138, CCDC14, CCDC146, CCDC15, CCDC150, CCDC167, CCDC18, CCDC200, CCDC24, CCDC39, CCDC66, CCDC77, CCDC88A, CCDC9, CCIN, CCL26, CCL3, CCL3L3, CCL5, CCN5, CCNA2, CCNE2, CCNF, CCP110, CCR10, CCRL2, CCSAP, CD151, CD226, CD274, CD2AP, CD63, CD7, CDC14B, CDC25A, CDC27, CDC40, CDC42BPA, CDC42EP5, CDC50A, CDC7, CDCA2, CDH2, CDH5, CDK14, CDK15, CDK18, CDK5R2, CDK6, CDKN1A, CDKN1C, CEBPB, CEMIP2, CENPC, CENPE, CENPF, CENPI, CENPQ, CEP126, CEP135, CEP152, CEP162, CEP170, CEP192, CEP290, CEP295, CEP43, CEP55, CEP57L1, CEP78, CEP97, CERS4, CES1, CFAP44, CFAP69, CFD, CFH, CFP, CGB2, CGB5, CGB7, CGB8, CH25H, CHAC1, CHCHD1, CHCHD5, CHD1, CHD9, CHIC1, CHM, CHML, CHMP1B, CHRNE, CHUK, CIAO2B, CIART, CIB1, CIITA, CILK1, CIMAP1B, CIP2A, CISH, CKAP2, CKAP2L, CKAP5, CKMT1A, CLASP2, CLCC1, CLCF1, CLCN5, CLDN14, CLDN3, CLDN4, CLDN7, CLDND2, CLIC3, CLIP2, CLN3, CLOCK, CLPSL2, CLSPN, CMTM4, CNFN, CNKSR2, CNOT6, CNPPD1, CNPY2, CNTF, CNTN1, CNTRL, COBLL1, COL12A1, COL1A1, COL8A2, COL9A2, COMTD1, CORO1A, CORO1B, CORO6, COX14, COX5B, COX6A1, COX7A2, CPAP, CPD, CPED1, CPLANE1, CPNE5, CPS1, CPSF2, CPZ, CRACR2B, CRAT, CRB3, CRCT1, CREB1, CRIP2, CROT, CRPPA, CRYAB, CRYBG3, CRYZL2P-SEC16B, CSE1L, CSF1R, CSF2, CSF3, CSGALNACT1, CSNK2A3, CSPP1, CSRNP1, CST1, CST2, CST4, CST6, CSTB, CT83, CTAGE8, CTDSPL2, CTSD, CUL5, CUZD1, CXCL1, CXCL5, CYBA, CYP11A1, CYSRT1, CYSTM1, DACT3, DBF4, DBR1, DBT, DCLRE1A, DCLRE1C, DCUN1D3, DCXR, DDHD1, DDIAS, DDIT3, DDIT4, DDIT4L, DDX18, DDX21, DDX3X, DDX46, DECR2, DEDD2, DEGS2, DEK, DENND11, DENND1B, DENND6B, DEPDC1, DEPDC1B, DEPDC7, DEPP1, DGCR6L, DGKH, DHDH, DHFR2, DHRS12, DHRS3, DHX57, DHX58, DHX9, DIAPH3, DICER1, DIPK1A, DIS3, DKK3, DLG1, DLGAP5, DLL4, DMXL2, DNA2, DNAAF4, DNAJB1, DNAJB14, DNAJB2, DNAJB4, DNAJB5, DNAJC10, DNAJC13, DNAJC30, DNAJC4, DNAL4, DNLZ, DNPH1, DOP1A, DPM3, DPP7, DPP8, DPY19L3, DPY19L4, DRAP1, DRC3, DSCC1, DST, DTWD2, DUSP1, DUSP10, DUSP15, DUSP2, DUSP23, DUSP5, DUSP9, DYNC2H1, DYRK1B, E2F7, E2F8, ECI1, ECSCR, ECSIT, ECT2, EDEM3, EDF1, EEA1, EEF1A2, EEIG1, EEIG2, EFNA1, EFNB2, EFNB3, EGF, EGFL7, EGR1, EGR2, EGR3, EGR4, EHF, EID3, EIF4EBP1, EIF4EBP3, EIF5B, ELK4, ELMOD2, ELOB, ELOVL6, ELP1, EME1, EML5, EMP3, EMSY, ENC1, ENOX1, ENOX2, ENPP1, ENPP2, ENTPD1, ENTPD8, EPHB6, EPHX1, EPPK1, ERCC6L, ERCC6L2, EREG, ERFL, ERI2, ESCO2, ESPN, ETAA1, ETHE1, ETNK1, EVI5, EXD3, EXO1, EXOC5, EXTL2, EZH2, F12, FAM111A, FAM111B, FAM131A, FAM131C, FAM133A, FAM135A, FAM13B, FAM161A, FAM167B, FAM174B, FAM174C, FAM184A, FAM199X, FAM217B, FAM241B, FAM24B, FAM25A, FAM43A, FAM78B, FAM89B, FAM91A1, FAN1, FANCB, FANCD2, FANCI, FANCM, FAR1, FARSB, FASTKD3, FASTKD5, FAT3, FAU, FBLN2, FBXL16, FBXL17, FBXO10, FBXO2, FBXO32, FBXO33, FBXO43, FBXO45, FBXO48, FBXO5, FBXO6, FBXO9, FBXW7, FCGRT, FCRLB, FDX2, FER, FERMT3, FEZF1, FHL2, FIBCD1, FIGN, FIGNL1, FILIP1, FIS1, FKBP14, FKBP8, FKTN, FLG, FLT3LG, FMC1, FMOD, FN3K, FNDC4, FOLR1, FOLR3, FOS, FOSB, FOXA3, FOXD3, FOXD4L1, FOXO6, FOXS1, FRMD4B, FRY, FRYL, FSCN2, FSIP2, FSTL3, FTH1, FTL, FUT1, FUT5, FUZ, FZD8, G2E3, GAB2, GABARAP, GABARAPL1, GADD45A, GADD45B, GADD45G, GALK1, GALNT1, GALNT13, GALNT7, GALNT9, GAMT, GARIN5A, GAS2L3, GASK1B, GBGT1, GCAT, GCHFR, GCNT1, GDAP1, GDF15, GEM, GEN1, GGT1, GGT5, GJD3, GK5, GLCE, GLMN, GLMP, GMCL1, GMFG, GOLGA6L4, GOLGA7B, GOLGA8A, GOLGA8H, GOLGA8O, GOLIM4, GOPC, GPAM, GPATCH11, GPC1, GPR132, GPR135, GPR137C, GPR143, GPR146, GPR15, GPR155, GPR162, GPR17, GPR65, GPR75, GPR83, GPRASP1, GPRC5C, GPRIN2, GPSM2, GPSM3, GPX1, GPX4, GPX7, GREB1, GRHL3, GRK3, GSN, GSTCD, GSTT2, GTF2A1, GUK1, GXYLT1, GYPC, H1-10, H1-2, H1-4, H2AC18, H2AC19, H2AC6, H2AJ, H2BC11, H2BC18, H2BC21, H2BC5, H3C10, H3C14, H3C15, H4C14, H4C8, HACE1, HAGH, HAGHL, HAS2, HAT1, HAUS3, HAUS6, HBA1, HBE1, HBG2, HCFC1R1, HDAC5, HDDC3, HEATR1, HECTD1, HELLS, HERC1, HERC4, HERPUD1, HES1, HES4, HES6, HFE, HID1, HIVEP1, HJURP, HLTF, HMGCL, HMMR, HMOX1, HNRNPH1, HNRNPUL2, HOMER3, HOMEZ, HOOK1, HOXA13, HPD, HS2ST1, HSD17B14, HSD17B2, HSD17B8, HSD3B7, HSPA1A, HSPA1B, HSPA1L, HSPA6, HSPB1, HSPB8, HSPH1, HTATSF1, HTR1D, HTRA3, HYCC1, IARS2, IBTK, ICE1, ID2, ID3, ID4, IER5L, IFFO1, IFI27, IFI27L1, IFI27L2, IFI6, IFITM1, IFITM10, IFT54, IFT56, IFT80, IFT88, IGFBP6, IGFBP7, IGIP, IKZF2, IL11RA, IL1A, IL1RAPL2, IL21R, IL23A, IL24, IL2RG, IL31RA, IL32, IL34, IL4I1, IL6, IL6ST, ILDR2, INHBA, INO80B, INSIG1, INTS2, INTS7, INTS8, INTU, IPMK, IPO11, IPO8, IRAK3, IREB2, IRF5, IRF6, IRF7, IRS1, ISG15, ISG20, ISLR2, ITGA6, ITGA7, ITGAV, ITGB1, ITGB4, ITIH4, ITPKC, ITPR2, ITPRIP, JAK2, JAK3, JDP2, JMJD7, JOSD2, JUNB, KANK3, KANTR, KATNAL1, KBTBD6, KCNA7, KCNJ14, KCNK15, KCNK2, KCNQ4, KCTD11, KCTD12, KCTD3, KCTD4, KDM4D, KDM6B, KHDC4, KIAA0408, KIAA1614, KIF11, KIF14, KIF15, KIF18A, KIF20A, KIF20B, KIF23, KIF2A, KIF3A, KIF4A, KIF5B, KISS1, KLC3, KLF10, KLF17, KLF4, KLHDC9, KLHL21, KLHL23, KLHL25, KLHL26, KLHL8, KNDC1, KNL1, KNTC1, KPNA2, KRT17, KRT33B, KRT34, KRT7, KRT86, KYNU, LAGE3, LAMTOR2, LAMTOR4, LARP4, LBH, LBR, LCMT2, LCN10, LCN2, LCOR, LCTL, LDAF1, LDHD, LDLR, LENG1, LENG9, LGALS1, LGALS3, LGR4, LHB, LHX4, LIF, LIFR, LIG4, LIMS2, LIMS4, LIN7B, LIN9, LIPG, LLGL2, LMAN1, LMBRD2, LMLN, LMNB1, LMNTD2, LNPEP, LNPK, LPAR5, LPGAT1, LRG1, LRP6, LRPPRC, LRRC23, LRRC34, LRRC40, LRRC56, LRRC58, LRRC73, LRRC75B, LRRCC1, LSM7, LSR, LTB, LTB4R, LTF, LTK, LTN1, LTV1, LUC7L3, LURAP1L, LY96, LYL1, LYPD5, LYPD6, MACROD1, MAFK, MAGED4B, MAGIX, MALT1, MAMSTR, MAN1A2, MAN2A1, MANEA, MAP10, MAP1LC3A, MAP3K20, MAP9, MAPK11, MAPK15, MAPK3, MARCHF1, MARS2, MASP2, MASTL, MAT2A, MBNL1, MBNL3, MBTD1, MCM10, MCM6, MCM8, MCRIP2, MDK, MDN1, MDP1, MECOM, MED23, MEIS3, MELK, METRN, METRNL, METTL26, METTL27, MFAP2, MFAP3L, MGAM, MGAT4A, MGST3, MIB1, MIB2, MICOS10-NBL1, MICOS13, MICU3, MIEN1, MIF, MIGA1, MINAR1, MINDY2, MIS18BP1, MISP, MITF, MKI67, MKLN1, MLXIPL, MMAB, MMP11, MMP17, MMS22L, MNS1, MOB1B, MOB3B, MPG, MPHOSPH9, MPV17L, MRE11, MRNIP, MRPL14, MRPL21, MRPL41, MRPL53, MRPL54, MRPL57, MRPS18A, MRPS24, MRTFB, MSANTD2, MSH2, MSH6, MSS51, MT1E, MT1F, MT1X, MT2A, MTBP, MTDH, MTERF1, MTERF2, MTF2, MTLN, MTMR6, MTMR7, MTNAP1, MTX3, MUC12, MUC5AC, MUC6, MVD, MXD1, MYB, MYBL1, MYCBP2, MYCL, MYH10, MYL6B, MYO15B, MYO1B, MYO1F, MYO1G, MYO5A, MYO9A, MZT2B, N4BP3, NAA15, NAA25, NAA38, NAB1, NAB2, NAIP, NANOS1, NANP, NASP, NATD1, NBPF10, NBPF19, NBPF20, NCAPG, NCAPG2, NCBP1, NCEH1, NCF1, NCF2, NCKAP1, NDC1, NDC80, NDUFA11, NDUFA13, NDUFA3, NDUFA7, NDUFB11, NDUFB2, NDUFB7, NDUFS7, NECTIN4, NEDD1, NEDD4, NEIL3, NEK2, NEK4, NEK7, NEMF, NEU1, NEURL1, NEURL2, NEURL3, NEXN, NF1, NFIB, NFKBIL1, NFKBIZ, NFYA, NGF, NGFR, NHLRC2, NIN, NINJ1, NIPAL1, NKTR, NKX2-5, NLRP10, NLRP3, NME3, NOC3L, NOCT, NOL11, NOP10, NOP53, NOTCH2NLA, NOTCH2NLB, NOTCH2NLR, NOXA1, NOXO1, NPAS1, NPC2, NPEPL1, NPIPA2, NPIPA5, NPIPB11, NPIPB12, NPIPB13, NPIPB3, NPIPB4, NPIPB5, NPM2, NPR1, NR1D1, NR1H2, NR2C2, NR2F2, NR4A1, NR4A2, NR4A3, NR6A1, NRCAM, NRG4, NRIP1, NRK, NSD1, NSD3, NUBP2, NUDCD1, NUDT14, NUDT18, NUDT22, NUDT8, NUF2, NUP107, NUP160, NUP205, NUP35, NUP50, NUP54, NUP58, NUPR1, NUSAP1, NXPE3, NXPH4, NYAP1, OASL, ODF2L, OGDHL, OGFRL1, OGT, OLAH, OLFM2, ONECUT2, OPLAH, OPN1MW2, OR10A6, OR2A7, ORC2, OSBPL8, OSGIN1, OSR1, OST4, OTUD4, OXCT1, OXLD1, P2RX4, PAGE5, PALS1, PAM16, PAN3, PANK1, PANK3, PARD6A, PARD6G, PARPBP, PAXBP1, PBK, PBRM1, PC, PCDH1, PCDH18, PCDHGA12, PCDHGA2, PCM1, PCNX1, PCSK9, PDE10A, PDE3B, PDE4B, PDE6B, PDE7A, PDE7B, PDGFB, PDLIM4, PDS5A, PDSS1, PDZD2, PDZD7, PDZD8, PELI2, PELI3, PET100, PEX16, PEX39, PGAP1, PGF, PGLS, PHF14, PHF20L1, PHF6, PHIP, PHLDB2, PHLDB3, PHLPP2, PHPT1, PHYHIP, PI16, PIERCE1, PIF1, PIGK, PIK3C2A, PIK3CG, PIK3IP1, PIK3R1, PIK3R4, PIKFYVE, PIM1, PINLYP, PIP5KL1, PIWIL2, PKD2, PKN2, PKNOX2, PKP4, PLA2G4C, PLAAT4, PLCD1, PLCH1, PLCL2, PLEKHA4, PLEKHA8, PLEKHB1, PLEKHF1, PLGLB2, PLK3, PLK4, PLLP, PLOD2, PLP1, PLS1, PM20D2, PMEL, PMEPA1, PMF1-BGLAP, PMM1, PMS1, PNISR, PNN, PNPT1, POC1B-GALNT4, PODNL1, POGLUT3, POLA1, POLD3, POLD4, POLE4, POLQ, POLR1E, POLR1H, POLR2I, POLR2J, POLR3B, POLR3G, POP1, POR, POU2F2, PPARD, PPAT, PPDPF, PPFIA3, PPIP5K2, PPM1H, PPM1J, PPM1K, PPP1R12B, PPP1R15A, PPP2R3A, PPP4R2, PPP4R3A, PPP4R4, PPP6R3, PPWD1, PRDM5, PRDX5, PRICKLE1, PRKAA1, PRKAA2, PRKAR2B, PRKCI, PRKD2, PRKD3, PRKDC, PRKX, PROX2, PRP4K, PRR14L, PRR22, PRR36, PRSS3, PRSS53, PRSS8, PSENEN, PSG11, PSG3, PSG4, PSG5, PSG6, PSG7, PSG8, PSG9, PSMB10, PSMB9, PTCD3, PTCH1, PTER, PTGIR, PTHLH, PTMS, PTP4A3, PTPN11, PTPN13, PTPN4, PTPN6, PTPRB, PTPRH, PTRHD1, PUM2, PUS7, PUS7L, PXDC1, PYCARD, PYGO1, QPRT, QSER1, RAB11FIP2, RAB11FIP4, RAB27B, RAB33A, RAB37, RAB39A, RAB40A, RABAC1, RAC3, RACGAP1, RAD18, RAD51AP1, RAD54B, RADIL, RALGAPA2, RALGPS2, RANBP2, RANBP6, RAPGEF6, RARA, RARB, RASA1, RASA2, RASA4, RASGEF1A, RASGEF1B, RASIP1, RAVER2, RBBP6, RBBP8, RBL1, RBM26, RBM41, RBM5, RBMS2, RC3H2, REEP6, REL, RELB, RELT, REX1BD, RFC1, RFPL4A, RFPL4AL1, RFX3, RFXAP, RGCC, RGS14, RGS16, RGS17, RGS3, RGS9, RHBDD2, RHOB, RHOD, RHOF, RHOU, RIC1, RICTOR, RIF1, RILP, RIMS2, RIMS3, RIN2, RING1, RINL, RMI1, RND1, RNF144B, RNF150, RNF180, RNF181, RNF215, RNF223, RNF5, RNGTT, RNPC3, ROCK1, ROCK2, ROM1, ROMO1, ROR1, RORC, RPAP2, RPGRIP1L, RPL13, RPL13A, RPL18, RPL18A, RPL27, RPL29, RPL35, RPL37, RPL37A, RPL39L, RPL3L, RPLP1, RPLP2, RPP21, RPP25L, RPS10, RPS11, RPS14, RPS15, RPS16, RPS19, RPS21, RPS27, RPS28, RPS29, RPS5, RPS6KA6, RPS6KC1, RPS9, RRAD, RRAS, RRM1, RRM2, RRS1, RSBN1, RSBN1L, RSKR, RTBDN, RTL3, RTN4R, RTTN, RUMY1, RUMY2, RUMY3, RYK, S100A13, S100A2, S100A3, S100A4, S100A5, S100A6, S100P, S1PR4, SAA2-SAA4, SACK1G, SACM1L, SACS, SAMD11, SAMD12, SAMSN1, SASS6, SAT1, SAT2, SAXO6, SBF2, SBK3, SBNO1, SCAI, SCAND1, SCML2, SCN1B, SCYL2, SDCBP2, SDHAF4, SDSL, SECTM1, SEL1L, SELENOH, SELENOM, SELENOW, SEMA3C, SEMA3E, SENP7, SERF2, SERPINB9, SERPINH1, SERTAD1, SERTAD4, SESN2, SFT2D3, SGO2, SH2D2A, SH3TC1, SHC2, SHC3, SHCBP1, SHISA4, SHLD1, SHLD2, SHPRH, SHQ1, SIK1, SKA3, SKIC3, SKP2, SLAMF8, SLC10A7, SLC16A13, SLC16A14, SLC16A5, SLC16A7, SLC18B1, SLC19A1, SLC1A7, SLC25A12, SLC25A24, SLC25A45, SLC26A7, SLC27A5, SLC2A14, SLC2A4, SLC2A8, SLC30A3, SLC35B4, SLC39A10, SLC39A4, SLC3A2, SLC43A2, SLC45A1, SLC49A3, SLC4A4, SLC4A7, SLC66A1, SLC67A1, SLC6A12, SLC6A9, SLC7A2, SLF1, SLF2, SLFN12, SLFNL1, SLIT2, SLTM, SMAD6, SMAD7, SMARCA5, SMC2, SMC4, SMC5, SMC6, SMCHD1, SMDT1, SMG1, SMIM1, SMIM10L2A, SMIM10L2B, SMIM29, SMOX, SMURF2, SNAI1, SNCAIP, SNCG, SNTA1, SNX13, SOCS1, SOCS4, SOHLH2, SOS1, SOWAHB, SOX9, SP3, SP4, SPACDR, SPAG4, SPAG5, SPANXA1, SPANXA2, SPATA13, SPATA25, SPATA2L, SPDYE5, SPHK1, SPIN4, SPINDOC, SPINK1, SPINK4, SPINT2, SPNS2, SPON2, SPRED1, SPRN, SPRTN, SPSB1, SPSB2, SPSB3, SPTLC3, SQSTM1, SREK1, SRRM3, SRSF10, SRSF11, SRXN1, SSC4D, SSR4, SSX2IP, ST18, ST6GALNAC2, ST8SIA6, STAG1, STARD10, STIL, STING1, STK33, STRN, STT3B, STXBP4, STXBP5, SUCO, SULT1A4, SULT1B1, SUN3, SUPT16H, SUSD2, SUV39H2, SUZ12, SYCE1L, SYCP2, SYCP2L, SYDE2, SYN3, SYNCRIP, SYNE2, SYNGR3, TAF2, TAF5, TAGLN3, TAOK1, TARBP1, TAS2R4, TASOR, TASOR2, TBC1D10A, TBC1D12, TBC1D17, TBC1D32, TBC1D4, TBC1D7, TBCEL, TBCK, TBL1XR1, TCEA2, TDG, TEN1, TENT5B, TET2, TEX19, TEX9, TFAM, TFEB, TFF1, TFF2, TFRC, TGFB1, TGIF1, TGIF2-RAB5IF, THAP12, THOC1, THOC2, THUMPD1, TIA1, TICRR, TIE1, TIMM17B, TIMM23B, TIMP1, TINAGL1, TJP3, TKFC, TLCD4, TLR6, TM4SF1, TM4SF19, TM7SF2, TMC8, TMEFF1, TMEM125, TMEM131L, TMEM134, TMEM141, TMEM150A, TMEM163, TMEM168, TMEM170B, TMEM181, TMEM205, TMEM208, TMEM212, TMEM219, TMEM223, TMEM225B, TMEM255B, TMEM256, TMEM258, TMEM265, TMEM42, TMEM53, TMEM54, TMEM59L, TMEM74, TMEM81, TMEM86A, TMIE, TMPO, TMPRSS2, TMTC3, TMX3, TNFRSF12A, TNFRSF14, TNFRSF18, TNFRSF9, TNFSF12-TNFSF13, TNFSF14, TNFSF15, TNFSF9, TNIP3, TNNC1, TNNT1, TNPO1, TNRC6A, TOM1, TOMM7, TOP2A, TOP2B, TOPBP1, TOPORS, TP53I3, TPGS1, TPP2, TPPP, TPRA1, TPSB2, TPSD1, TRAPPC6A, TRAPPC8, TRDMT1, TREM1, TREX1, TRIB2, TRIB3, TRIM25, TRIM29, TRIM47, TRIM52, TRIM54, TRIM63, TRIML2, TRMT10A, TRMT10C, TRMT112, TRMT13, TRPM4, TRPT1, TRPV3, TSC22D3, TSKU, TSPAN1, TSPAN10, TSPO, TSSK6, TST, TSTD1, TTBK2, TTC13, TTC14, TTF2, TTK, TTLL7, TTN, TTYH2, TUBA3D, TUBAL3, TUBB3, TUBD1, TUBGCP5, TUFT1, TUG1, TULP1, TVP23C-CDRT4, TWF1, TXK, TXNIP, TYMP, U2SURP, UACA, UAP1L1, UBA52, UBA6, UBC, UBL5, UBN2, UBR3, UBR5, UBXN6, UFSP1, UGGT1, UHMK1, UHRF1, ULK1, UPF2, UPF3B, UPP1, UQCC3, UQCR10, UQCR11, UQCRQ, URB2, URI1, USP1, USP13, USP2, USP24, USP34, USP37, USP44, USP45, USP46, UTP14C, UTP20, UTP23, UTRN, UXT, VASN, VCAN, VGF, VIL1, VKORC1, VNN1, VPS13A, VPS13B, VPS13C, VPS13D, VPS37D, VPS4B, VPS50, VPS54, VSTM2L, VWA7, VWF, WAPL, WASHC4, WBP1, WBP2, WDFY3, WDHD1, WDR17, WDR35, WDR36, WDR45, WDR75, WDR76, WDR81, WDR89, WFDC3, WNT9A, WRN, WT1, XBP1, XIRP1, XPO4, XRCC2, XRCC4, XRN1, YIF1A, YIPF2, YPEL2, YPEL3, YTHDC2, ZBED8, ZBED8L, ZBTB1, ZBTB14, ZBTB18, ZBTB38, ZBTB44, ZC3H11A, ZC3H12B, ZC3H12C, ZC3HAV1L, ZDBF2, ZDHHC12, ZDHHC17, ZDHHC21, ZDHHC23, ZFAND2A, ZFC3H1, ZFP14, ZFP36, ZFP36L1, ZFPL1, ZFPM1, ZFYVE1, ZFYVE16, ZG16B, ZGRF1, ZHX1, ZMAT3, ZMYM2, ZMYM4, ZMYND11, ZNF106, ZNF107, ZNF141, ZNF143, ZNF148, ZNF175, ZNF180, ZNF248, ZNF253, ZNF30, ZNF302, ZNF347, ZNF35, ZNF354C, ZNF367, ZNF37A, ZNF385A, ZNF404, ZNF433, ZNF439, ZNF442, ZNF470, ZNF485, ZNF488, ZNF493, ZNF519, ZNF524, ZNF546, ZNF551, ZNF581, ZNF583, ZNF593, ZNF594, ZNF605, ZNF607, ZNF630, ZNF638, ZNF658, ZNF681, ZNF684, ZNF688, ZNF708, ZNF714, ZNF718, ZNF736, ZNF747, ZNF770, ZNF782, ZNF804A, ZNF821, ZNF844, ZNF860, ZNF891, ZP3, ZSWIM4, ZWILCH
Column: 12906_2024_4525_MOESM1_ESM.csv--Gene_name

Paper: PMC11177363 (part 2 of 2)
